Source: Rummagene, which extracts columns of genes from supplementary tables. Genes are given as human symbols even where the study used another organism, and not in the table's order.

Genes (55): ADARB2, ADCY1, ADRA2B, ALK, APLNR, ATP8A1, BAHD1, CLIP4, DLD, DSC2, DSG2, DSP, DTNBP1, EPAS1, FBLN7, FEZF1, GIMAP7, GOLGA4, GREB1L, HTR7, IDI1, IGFBP1, IGFBP3, ITGA9, IVD, JAG2, KCNIP3, MERTK, NFKBIL1, OSR1, PARP14, PCNA, PIAS1, POMK, PPP2R5E, PPTC7, PRNP, PTPRZ1, RHPN1, RMDN1, ROCK1, ROS1, SIX1, SIX6, SLC22A23, SLC23A2, SNX16, TBC1D10A, TLE3, TMEM87A, TNS3, TUBB2A, VGLL3, WDR37, WWP1
Column: EVA-17-e13622-s008.xlsx-outlier_annotations-Unnamed_4

Paper: PMC10853659
